Paper: PMC12713688
Source: Rummagene, which extracts columns of genes from supplementary tables. Genes are given as human symbols even where the study used another organism, and not in the table's order.

Column: mpa-55-e95-s001.xlsx-Olink_HC_PCDM-Assay; mpa-55-e95-s001.xlsx-Olink_HC_T2DM-Assay; mpa-55-e95-s001.xlsx-Olink_PCDM_T2DM-Assay
Genes (76): FGF19, LTA, VEGFA, IL17C, CDCP1, CCL19, TNFSF10, IL2, CXCL10, IL2RB, NRTN, CCL4, IL13, CXCL9, CCL13, CXCL5, TNF, CD274, GDNF, CCL3, IL4, CXCL8, CD5, IL12B, NTF3, CCL25, NGF, CX3CL1, SULT1A1, CXCL6, OSM, CCL8, CCL7, CD6, CD244, IL10RB, CD8A, HGF, MMP10, ARTN, S100A12, TNFRSF11B, CXCL1, TSLP, IL10, TNFRSF9, SIRT2, ADA, IL33, CCL11, IL6, CD40, CCL2, TNFSF12, TNFSF14, TGFA, DNER, IFNG, CSF1, SLAMF1, TNFSF11, CXCL11, LIFR, IL20RA, IL7, KITLG, CCL28, LIF, CCL23, IL17A, STAMBP, AXIN1, CST5, CCL20, IL5, IL18

Column: mpa-55-e95-s002.xlsx-Olink_IO_HC_PCDM-Assay; mpa-55-e95-s002.xlsx-Olink_IO_HC_T2DM-Assay; mpa-55-e95-s002.xlsx-Olink_IO_T2DM_PCDM-Assay
Genes (82): CXCL12, CCL23, FASLG, KIR3DL1, PDCD1LG2, ADA, GZMH, PTN, CXCL13, ARG1, TEK, CXCL1, IL15, CXCL11, CCL20, MMP7, NCR1, CA9, TNF, KLRD1, HMOX1, IL10, CSF1, NOS3, ADGRG1, VEGFA, CXCL9, CCL17, CCL13, DCN, CD5, EGF, TNFRSF9, ICOSLG, TNFSF10, CCL3, CXCL8, CX3CL1, CD244, CCL2, IL33, IL12RB1, CXCL10, PDCD1, PGF, HGF, FGF2, IL7, CD70, CD4, GZMB, CCL19, CRTAM, CCL7, CD8A, LAMP3, IL18, IL13, CD27, IFNG, IL4, IL2, CD83, CD40, CCL8, CCL4, TNFSF12, IL5, CD28, MMP12, TNFRSF4, TNFRSF12A, CD40LG, ANGPT1, ANGPT2, CXCL5, CD274, TNFRSF21, TNFSF14, IL6, LAG3, GZMA
